Gene lists read by software from the paper's tables and supplementary files (Rummagene). Names were converted to human gene symbols, whatever the organism studied; row order is not kept.

Genes (20): ARMCX2 DRP2 FAM50A GNL3L GPM6B GRIPAP1 HCFC1 IRAK1 MAGED1 MAGEE1 MAMLD1 MED14 MORF4L2 PGRMC1 PIGA PJA1 REPS2 RPS4X XIAP ZNF280C
Column: btq396.nxml--Gene
Caption: missense mutations found for each gene. Genes in bold face overlap with those in **Table 3**  Best 20 candidates of the prioritization (prediction via true XLMR genes) of the chromosome X genes resequenced by Tarpey et al. (2009) (see also Supplementary Table S3)MORF4L2PJA1ZNF280CMAGED1MAGEE1BIRC4GRIPAP1CXorf6GNL3LFAM50APGRMC1GPM6BIRAK1HCFC1PIGARPS4XREPS2ARMCX2DRP2MED14

Paper: PMC2935433
